Paper: PMC11579110
Source: Rummagene, which extracts columns of genes from supplementary tables. Genes are given as human symbols even where the study used another organism, and not in the table's order.

Column: 10238_2024_Article_1521.nxml-Table_1-Name
Genes (7): GCK, HIF1A, HK2, HPRT1, PKM, TP53, YWHAB

Column: 10238_2024_Article_1521.nxml-Table_4-Genes_within_metabolic_pathways
Genes (12): CAMK2B, ENO2, ENO3, GCK, GLS2, HK2, IL6, PFKFB3, PFKP, PKM, SLC2A1, SLC2A2

Column: 10238_2024_1521_MOESM1_ESM.xlsx-Online_Resource_3-Online_Resource_3_The_identified_1852_DEGs_between_H_E_and_N_A_groups_were_at_the_set_cutoff_of_log2FC_2_and_adjusted_P-value_0_01
Genes (1131): A1BG, AASS, ABAT, ABCA12, ABCA8, ABCB11, ABCB4, ABCC6, ABCC9, ABCG2, ABHD1, ABHD12B, ACADL, ACADSB, ACER1, ACKR2, ACOT12, ACOT6, ACOX2, ACP4, ACSL6, ACSM1, ACSM2A, ACSM2B, ACSM5, ACSS3, ACTBL2, ACTL6B, ACTN2, ACY3, ADAM28, ADAM9, ADCY1, ADCY8, ADGRF4, ADH1A, ADH1B, ADH1C, ADH4, ADH6, ADH7, ADHFE1, ADI1, ADORA2A, ADRA1A, ADRA1D, ADRB2, ADTRP, AFP, AGR2, AGXT, AHNAK2, AHSG, AKAP14, AKR1C4, AKR1D1, ALAS1, ALDH1L1, ALDH2, ALDH3A1, ALDH4A1, ALDH5A1, ALDH6A1, ALDH7A1, ALDH8A1, ALOX5AP, ALOXE3, AMBN, AMBP, AMDHD1, AMN, ANG, ANGPTL3, ANGPTL7, ANGPTL8, ANKDD1B, ANKRD65, ANO2, ANXA10, ANXA3, ANXA8L1, APCDD1L, APCS, APLP1, APOA1, APOA2, APOA4, APOA5, APOC1, APOC2, APOC3, APOC4, APOE, APOF, APOH, APOL5, APOM, AQP6, AQP8, AQP9, ARC, AREG, ARFGEF3, ARG1, ARHGEF38, ARID3C, ARL14, ARNT2, ARSF, ARSI, AS3MT, ASAH2, ASB4, ASCL1, ASGR1, ASGR2, ASPDH, ASPG, ASS1, ATF5, ATP10B, ATP6V0E2, ATP8A2, ATRNL1, AVP, AVPR2, AZGP1, B3GALT2, B3GALT5, B3GAT1, B3GNT3, BAAT, BACE2, BANF2, BCAT1, BCL2L10, BCL2L15, BDH1, BDKRB1, BEX1, BHLHE41, BHMT, BNC2, BPI, BPIFB2, BSN, BTNL9, C10orf62, C11orf86, C12orf75, C19orf33, C1QTNF3, C1orf116, C1orf94, C20orf204, C2CD4C, C3orf52, C3orf85, C4BPA, C6orf132, C6orf141, C8orf74, C9, CA14, CA4, CA5A, CA9, CABYR, CACNG1, CACNG4, CALB2, CALCA, CALHM3, CALML3, CALY, CAMK2B, CAPN8, CARD14, CASR, CATSPERB, CBLN1, CBLN4, CBS, CCDC170, CCDC177, CCDC196, CCDC33, CCDC38, CCL14, CCL16, CCL19, CCL25, CCL26, CD1A, CD207, CD300LG, CD5L, CDCP1, CDH17, CDH22, CDH23, CDH26, CDH6, CDHR5, CDO1, CDR2L, CEACAM20, CEACAM6, CEACAM7, CEL, CELF5, CEMIP, CES2, CES3, CES4A, CES5A, CFHR1, CFHR2, CFHR3, CFHR4, CFHR5, CFTR, CGA, CGB7, CHAD, CHADL, CHI3L1, CHI3L2, CHRNA2, CHRNA4, CHST13, CLDN15, CLDN19, CLEC5A, CLVS2, CMA1, CNDP1, CNGA1, CNTNAP3B, COL11A1, COL16A1, COL17A1, COL26A1, COL2A1, COL3A1, COL9A2, COLGALT2, COMP, COX6A2, COX6B2, CPA1, CPA6, CPB2, CPLX2, CPN1, CPN2, CPNE6, CPNE7, CPS1, CRABP2, CRACD, CREB3L1, CRIPTO, CRIPTO3, CRLF2, CROCC2, CRYAA, CTCFL, CTH, CTNNA2, CTNNA3, CTSG, CTTNBP2, CTXN1, CUX2, CWH43, CX3CR1, CXCL17, CXCL5, CXorf66, CYB5A, CYP17A1, CYP1A1, CYP1A2, CYP24A1, CYP26A1, CYP27A1, CYP2A13, CYP2A6, CYP2A7, CYP2B6, CYP2C8, CYP2C9, CYP2D6, CYP2E1, CYP2J2, CYP39A1, CYP3A4, CYP3A43, CYP3A7, CYP4A11, CYP4A22, CYP4F2, CYP4F3, CYP4F8, CYP7A1, CYP8B1, CYS1, DAO, DBH, DCHS2, DCT, DCXR, DDR1, DEFB132, DEGS2, DGAT2, DGKI, DGKK, DHRS1, DHRS2, DIO1, DKK4, DLG3, DLK1, DMBT1, DMGDH, DNAAF1, DNAH6, DNASE1L3, DNM1, DNMT3L, DRD1, DRP2, DSCAML1, DSG1, DSG2, DUOX2, DUOXA2, DUSP4, DUSP9, ECEL1, ECHS1, ECM2, EFCAB12, EFNA5, EGLN3, EHF, EHHADH, ELF4, ELF5, ELFN1, ELOVL7, ENHO, ENO2, ENO3, ENPP3, ENPP6, ENPP7, ENTPD3, ENTREP2, EPHB6, EPHX1, EPHX4, EPS8L1, EREG, ERN2, ESPN, ESPNL, ESR1, ETNK2, ETNPPL, EXOC3L4, F10, F12, F13A1, F13B, F2, F7, F9, FA2H, FABP1, FABP4, FABP6, FADS6, FAM151A, FAM153A, FAM167A, FAM240C, FAM3D, FBLL1, FBN3, FBP1, FBXL13, FBXO2, FBXW10, FCAMR, FCGBP, FCGR1A, FCHO1, FCN2, FETUB, FGF19, FGF21, FGF5, FHDC1, FHOD3, FIBCD1, FITM1, FLNA, FMN1, FMO3, FNDC5, FOLR1, FOSL1, FOXD1, FOXI1, FOXL1, FOXL2NB, FOXN4, FPR1, FPR2, FRMD1, FRMD5, FRRS1L, FSTL4, FTCD, FUOM, FUT5, FXYD1, FZD1, FZD2, G6PC1, G6PC2, GABBR2, GAL3ST4, GALNT14, GALNT3, GALNT4, GALNT7, GALP, GALR3, GAP43, GATA5, GCGR, GCK, GCNT1, GCNT3, GDF7, GDNF, GDPD4, GFRA1, GGH, GGTLC1, GJA10, GJA3, GJB3, GJB4, GLI2, GLI3, GLIS1, GLS2, GLTPD2, GLUD1, GLUL, GLYAT, GLYATL1, GLYCTK, GMCL2, GNAT1, GNG4, GNMT, GNRH2, GOLGA6A, GOLGA6B, GOLGA8M, GPAM, GPC3, GPC4, GPD1, GPER1, GPIHBP1, GPLD1, GPR17, GPR84, GPX3, GPX8, GREB1, GREM1, GREM2, GRIN2A, GRIN2B, GRIP1, GRM8, GRPR, GSTO2, GSTT2, GYS2, HAAO, HAGH, HAL, HAMP, HAO1, HAO2, HAS3, HAVCR2, HCN3, HEPACAM, HES7, HGFAC, HHATL, HIF1A, HJV, HK2, HLF, HMCN2, HOGA1, HORMAD2, HOXB9, HOXD4, HP, HPD, HPR, HPX, HRG, HRH3, HS3ST1, HSD11B1, HSD17B13, HSD17B14, HSD17B6, HSD3B2, HSPB9, HTR1F, HYAL1, IAPP, IBSP, IDO2, IFNLR1, IGDCC3, IGF2, IGFBP2, IGFL2, IGSF23, IL13RA2, IL17REL, IL18, IL1A, IL1RAPL2, IL1RN, IL22RA2, IL27, IL33, IL6, INSIG1, ISL2, ITGA3, ITGB4, ITGB6, ITGB8, ITIH1, ITIH5, ITLN2, ITM2A, ITPR3, IZUMO1R, JAKMIP2, KANK4, KCNB1, KCND2, KCNH6, KCNJ13, KCNJ16, KCNJ4, KCNJ8, KCNK2, KCNK5, KCNQ3, KCNQ5, KCNU1, KHK, KIAA0319, KIAA1549L, KIAA2012, KIF1A, KIF3C, KLF15, KLF5, KLHL4, KLK10, KLK11, KLK13, KLK4, KLKB1, KMO, KNG1, KRT19, KRT20, KRT27, KRT80, KRT85, KRTAP1-1, KRTAP4-1, KRTAP5-6, LAMC2, LCAT, LDAF1, LDHD, LEAP2, LECT2, LEPR, LGI1, LGI3, LGI4, LGR5, LGR6, LGSN, LHFPL4, LHX3, LIF, LIMCH1, LINGO2, LINGO4, LIPC, LMOD2, LMX1A, LPA, LRCOL1, LRP2, LRP8, LRRC3, LRRC3C, LRRC49, LRRC52, LRRIQ1, LRRTM1, LRRTM4, LY6K, LYPD2, LYPD6B, LYZL1, LYZL2, MAB21L4, MACC1, MAFA, MAGEB17, MALRD1, MAMDC4, MAPK4, MASP1, MASP2, MAT1A, MBL2, MBOAT4, MCCD1, MCIDAS, MELTF, MFSD2A, MGAM2, MGMT, MINDY4B, MIP, MITF, MLLT3, MLXIPL, MMP1, MMP10, MMP12, MMP14, MMP7, MOGAT2, MOGAT3, MOV10L1, MPPED1, MRAP, MRGPRF, MROH2A, MROH2B, MROH7, MSI1, MST1, MST1R, MSX2, MT1A, MT1B, MT1G, MT1H, MT1M, MT3, MTARC1, MTCL1, MTNR1B, MTTP, MUC1, MUC3A, MXRA5, MYADML2, MYCN, MYEOV, MYH4, MYOF, MYRIP, NAGS, NAT2, NAT8, NCEH1, NCR3LG1, NDP, NECAB2, NEFL, NEU4, NKAPL, NKD1, NLRP6, NOL4, NOTUM, NPTX1, NPW, NPY4R, NR1I2, NR1I3, NRG3, NUDT11, NUGGC, NWD2, NXPH4, ODAM, OGDHL, OGN, OIT3, OLFM1, OLFM4, OSGIN1, OTC, OVOL1, OXER1, OXT, PAGE4, PAH, PANK1, PAPPA2, PAX9, PC, PCDH20, PCDHA10, PCDHA5, PCK1, PCK2, PCP4, PCP4L1, PCSK1N, PDGFD, PDK4, PEBP1, PEBP4, PEG3, PELI2, PEMT, PFKFB1, PFKFB3, PFKP, PFN3, PGC, PGLYRP2, PGLYRP4, PHYH, PIPOX, PITPNM3, PKD2L1, PKHD1, PKLR, PKM, PKP3, PLA2G12B, PLA2G1B, PLAAT1, PLAUR, PLCH2, PLCXD3, PLEKHD1, PLG, PLIN1, PLPPR1, PMAIP1, PMEPA1, PNMA3, PNMA6A, PODNL1, PON3, PPFIA2, PPP1R14D, PPP1R1A, PPP1R3G, PRAMEF10, PRAMEF33, PRAP1, PRDM7, PRH2, PRKAG3, PRKG2, PROC, PRODH, PRODH2, PROK1, PROKR1, PROM1, PROM2, PROZ, PRR18, PRSS22, PRSS51, PTCHD4, PTGDR2, PTHLH, PTPRN, PXMP2, PZP, QDPR, R3HDML, RAB27B, RAB36, RAET1E, RAET1L, RANBP3L, RASL10B, RASSF8, RASSF9, RBP2, RBP4, RBP5, RBP7, RDH16, REG3A, REN, RGN, RGS17, RGS4, RGSL1, RHBDL3, RHBG, RHCG, RHOV, RIDA, RIMKLA, RIPPLY1, RNASE7, RND2, RNF150, RNF183, ROBO2, RP1L1, RPRML, RSPH1, RSPO2, RTL9, RTP3, RUNX2, RXRG, RYR1, S100A11, S100A2, S100A6, SAA1, SAA2, SAA2-SAA4, SAA4, SACK1E, SAMD12, SAMD15, SARDH, SC5D, SCD5, SCGB2A1, SCN4A, SCRN1, SCTR, SCUBE1, SDR16C5, SDS, SEC14L2, SEC14L3, SEL1L3, SELENBP1, SEMA3C, SEPTIN4, SERPINA10, SERPINA11, SERPINA12, SERPINA4, SERPINA7, SERPINA9, SERPINB3, SERPINB4, SERPINC1, SERPIND1, SERPINF2, SEZ6, SFTA2, SGPP2, SH2D3A, SH2D5, SHBG, SHD, SHF, SHISA3, SHOC1, SLC10A1, SLC10A2, SLC12A1, SLC13A3, SLC13A5, SLC14A2, SLC16A11, SLC16A12, SLC16A13, SLC17A2, SLC1A2, SLC1A7, SLC22A1, SLC22A10, SLC22A11, SLC22A12, SLC22A2, SLC22A25, SLC22A31, SLC22A7, SLC22A8, SLC24A3, SLC25A15, SLC25A34, SLC25A42, SLC25A47, SLC25A48, SLC26A1, SLC26A3, SLC27A2, SLC27A5, SLC2A1, SLC2A2, SLC2A4, SLC2A9, SLC30A3, SLC34A1, SLC34A2, SLC35F2, SLC35F4, SLC38A3, SLC38A4, SLC39A5, SLC47A1, SLC51A, SLC5A1, SLC5A10, SLC5A11, SLC6A1, SLC6A11, SLC6A12, SLC6A13, SLC6A17, SLC6A2, SLC6A6, SLC6A7, SLC7A1, SLC7A10, SLC7A14, SLC9C2, SLCO1A2, SLCO1B1, SLCO1B3, SLCO5A1, SLITRK3, SNCAIP, SNORC, SNTG1, SOAT2, SORD, SOWAHA, SP5, SPACA7, SPAG17, SPARCL1, SPATA12, SPATA17, SPATA21, SPDEF, SPDYC, SPEG, SPINK13, SPINT1, SPP1, SPP2, SPRED3, SRARP, SRD5A2, SRPX2, SSUH2, ST6GALNAC5, STAC, STAC2, STEAP4, STK32A, STMN2, STPG3, STRA6, STRA8, STRIP2, STUM, STYK1, SUGCT, SULT1A2, SULT2A1, SULT4A1, SVOP, SYNC, SYNGR3, SYT13, SYT15, SYT15B, SYT16, SYT3, SYT7, SYT9, TAFA4, TANC2, TAT, TBX10, TBX18, TBX3, TC2N, TCHH, TCN1, TCP10L, TDRD15, TECTB, TEDDM1, TENM4, TERB2, TERT, TEX11, TEX15, TFAP2C, TFF1, TFF2, TFR2, TGFA, TGFB2, TGFBR3L, TGM5, TH, THBS4, THRSP, THSD4, TKFC, TM4SF19, TM4SF5, TM6SF2, TM7SF2, TMC5, TMEM132D, TMEM158, TMEM176B, TMEM220, TMEM252, TMEM272, TMEM278, TMEM82, TMPRSS4, TMPRSS6, TMT1A, TMTC2, TNC, TNFAIP6, TNMD, TNNC1, TNR, TPBG, TPPP2, TREH, TRIM29, TRIM50, TRIM72, TRO, TRPA1, TRPC7, TRPM1, TRPM3, TRPV6, TSBP1, TSPAN19, TST, TTBK1, TTC36, TTC39A, TTPA, TTR, TUBB3, UBASH3B, UGT1A4, UGT1A8, UGT2B17, UGT3A1, UGT3A2, UNC13D, UNC5A, UNC93A, UPB1, UPK3A, UPP2, UROC1, USH2A, VEGFD, VEPH1, VSIG8, VTCN1, VWCE, VXN, WNK3, WNT3A, WNT7B, XAGE3, XG, XPNPEP2, ZDHHC19, ZG16, ZG16B, ZNF365, ZNF385D, ZNF541, ZNF648, ZNF888, ZP1

Column: 10238_2024_1521_MOESM1_ESM.xlsx-Online_Resource_4-Online_Resource_4_Degree_values_of_the_582_genes_of_PPI
Genes (580): A1BG, AASS, ABAT, ABCA12, ABCA8, ABCB11, ABCB4, ABCC9, ABCG2, ACADL, ACADSB, ACER1, ACKR2, ACOT12, ACOX2, ACP4, ACSL6, ACSS3, ACTN2, ADAM28, ADAM9, ADCY1, ADCY8, ADH1A, ADH1B, ADH4, ADH6, ADH7, ADHFE1, ADI1, ADRA1A, ADRA1D, ADRB2, AFP, AGR2, AGXT, AHSG, AKR1C4, AKR1D1, ALAS1, ALDH1L1, ALDH2, ALDH3A1, ALDH4A1, ALDH5A1, ALDH6A1, ALDH7A1, ALDH8A1, ALOXE3, AMBN, AMBP, AMDHD1, AMN, ANGPTL3, ANGPTL8, ANO2, APCS, APOA1, APOA2, APOA4, APOA5, APOC1, APOC3, APOE, APOF, APOH, APOM, AQP8, AQP9, ARC, AREG, ARG1, ARNT2, ARSF, ASAH2, ASCL1, ASGR1, ASGR2, ASPDH, ASS1, AVP, AVPR2, B3GALT2, B3GALT5, B3GAT1, B3GNT3, BAAT, BCAT1, BCL2L10, BDH1, BDKRB1, BHMT, BPI, C4BPA, C9, CA14, CA4, CA5A, CA9, CACNG1, CACNG4, CALB2, CALCA, CALY, CAMK2B, CASR, CATSPERB, CBLN1, CCDC170, CCL19, CCL25, CCL26, CD1A, CD207, CD300LG, CDH17, CDH23, CDO1, CEL, CES2, CES4A, CES5A, CFHR4, CFHR5, CFTR, CGA, CGB7, CHI3L1, CHRNA2, CHRNA4, CMA1, CNDP1, CNGA1, COL11A1, COL16A1, COL17A1, COL26A1, COL2A1, COL3A1, COL9A2, COLGALT2, COMP, COX6A2, COX6B2, CPA1, CPB2, CPN1, CPN2, CPS1, CRABP2, CRYAA, CTH, CTNNA2, CTNNA3, CTSG, CTTNBP2, CTXN1, CX3CR1, CXCL5, CYB5A, CYP17A1, CYP1A1, CYP1A2, CYP24A1, CYP26A1, CYP27A1, CYP2A13, CYP2B6, CYP2C8, CYP2C9, CYP2D6, CYP2E1, CYP2J2, CYP3A4, CYP3A7, CYP4A11, CYP4A22, CYP4F2, CYP4F3, CYP4F8, CYP7A1, CYP8B1, DAO, DBH, DCT, DCXR, DDR1, DEGS2, DGAT2, DGKI, DHRS2, DKK4, DLG3, DLK1, DMBT1, DMGDH, DNM1, DRD1, DSG1, DSG2, DUOX2, DUOXA2, DUSP4, DUSP9, ECHS1, ECM2, EFNA5, EGLN3, EHHADH, ENO2, ENO3, ENPP3, ENPP7, ENTPD3, EPHB6, EPHX1, EREG, ESR1, ETNK2, ETNPPL, F10, F12, F13A1, F13B, F2, F7, F9, FA2H, FABP1, FABP4, FABP6, FBP1, FCGR1A, FCN2, FETUB, FGF19, FGF21, FGF5, FLNA, FMO3, FNDC5, FOLR1, FOSL1, FOXL1, FPR1, FPR2, FTCD, FUT5, FZD1, FZD2, G6PC1, G6PC2, GABBR2, GALNT13, GALNT14, GALNT3, GALNT7, GALP, GALR3, GAP43, GCK, GCNT1, GCNT3, GDF7, GDNF, GFRA1, GJA3, GJB3, GJB4, GLI2, GLI3, GLS2, GLUD1, GLUL, GLYAT, GLYCTK, GNAT1, GNG4, GNMT, GNRH2, GPAM, GPC3, GPC4, GPD1, GPER1, GPLD1, GPX8, GREB1, GREM1, GREM2, GRIN2A, GRIP1, GRM8, GSTO2, GYS2, HAAO, HAGH, HAL, HAMP, HAO1, HAO2, HES7, HGFAC, HIF1A, HJV, HK2, HLF, HPD, HPX, HRG, HS3ST1, HSD11B1, HSD17B6, HSD3B2, IAPP, IBSP, IDO2, IGF2, IGFBP2, IL13RA2, IL18, IL1A, IL1RN, IL33, IL6, ISL2, ITGA3, ITGB4, ITGB6, ITGB8, ITIH1, ITPR3, JAKMIP2, KCNB1, KCND2, KCNH6, KCNJ13, KCNJ4, KCNJ8, KCNK5, KCNQ3, KCNQ5, KHK, KIF1A, KLK13, KLK4, KLKB1, KMO, KNG1, KRT19, LAMC2, LDHD, LEAP2, LEPR, LGI1, LGR5, LGR6, LGSN, LHX3, LIF, LIPC, LMX1A, LPA, LRP2, LRP8, LRRTM1, LRRTM4, LY6K, LYPD2, MASP1, MASP2, MAT1A, MBL2, MIP, MITF, MLXIPL, MMP1, MMP10, MMP14, MMP7, MOGAT2, MOGAT3, MOV10L1, MPPED1, MST1, MST1R, MSX2, MTNR1B, MTTP, MUC1, MUC3A, MYRIP, NAGS, NAT2, NLRP6, NOTUM, NR1I2, NR1I3, NRG3, NWD2, ODAM, OGDHL, OGN, OLFM1, OLFM4, OTC, OXT, PAH, PANK1, PAPPA2, PC, PCK1, PCK2, PDGFD, PEBP1, PEMT, PFKFB1, PFKFB3, PFKP, PFN3, PHYH, PIPOX, PKLR, PKM, PKP3, PLA2G12B, PLA2G1B, PLAUR, PLG, PLIN1, PMAIP1, PPFIA2, PRH2, PRKAG3, PRKG2, PROC, PROK1, PROKR1, PROM1, PROZ, PTHLH, QDPR, RAB27B, RAET1E, RAET1L, RBP2, RBP4, RBP5, RDH16, REN, RGS17, RGS4, RSPO2, RUNX2, RXRG, RYR1, SAA1, SAA2, SAA4, SARDH, SC5D, SCD5, SDR16C5, SDS, SELENBP1, SERPINA10, SERPINA11, SERPINA12, SERPINA4, SERPINA7, SERPINB3, SERPINC1, SERPIND1, SERPINF2, SGPP2, SH2D5, SHBG, SHD, SLC10A1, SLC10A2, SLC12A1, SLC16A12, SLC1A2, SLC1A7, SLC22A1, SLC22A11, SLC22A12, SLC22A2, SLC22A7, SLC22A8, SLC25A34, SLC26A1, SLC26A3, SLC27A2, SLC27A5, SLC2A1, SLC2A2, SLC2A4, SLC2A9, SLC30A3, SLC34A1, SLC34A2, SLC38A4, SLC39A5, SLC47A1, SLC51A, SLC5A1, SLC6A1, SLC6A11, SLC6A13, SLC6A17, SLC6A2, SLC7A1, SLCO1A2, SLCO1B1, SLCO1B3, SOAT2, SORD, SPDEF, SPINT1, SPP1, SPP2, SRPX2, SSUH2, STK32A, STMN2, STRA6, STRIP2, SULT1A2, SULT2A1, SULT4A1, SVOP, TAT, TBX3, TC2N, TENM4, TERT, TEX11, TEX15, TFAP2C, TFF1, TFF2, TFR2, TGFA, TH, TKFC, TM7SF2, TMEM252, TMEM82, TMPRSS6, TNC, TNFAIP6, TNMD, TNNC1, TNR, TREH, TRPA1, TRPC7, TRPM1, TRPM3, TRPV6, TST, TTC36, TTPA, TTR, UGT2B17, UGT3A1, UGT3A2, UNC13D, UNC93A, UPB1, UPP2, UROC1, USH2A, VXN, WNK3, WNT3A, WNT7B, XG, ZDHHC19
